Paper: PMC7185972
Gene lists read by software from the paper's tables and supplementary files (Rummagene). Names were converted to human gene symbols, whatever the organism studied; row order is not kept.

Column: mbc-31-963-s002.xlsx-Sheet1-Unnamed_2
Caption: Click here for additional data file
Genes (651): KIF5A, RPL23A, RBM4B, DSTN, KLC2, CNOT2, CAPZA1, CAP1, RPS26, SRPRB, AP4E1, ACACA, RPS4X, UBA52, KIF5B, RPL22, RPL34, NACA, RBM27, MCCC2, CALU, SNRPD2, PRDX1, PRSS3, RPL13, VCP, TAGLN2, ASS1, RNPS1, SF3B4, CIRBP, FHL2, PKM, TUBA1B, MT-CO2, SRSF5, PPIL3, SNRPD1, EIF4H, PPM1A, HOOK1, HAT1, RPL38, PABPC4L, ALYREF, GADD45GIP1, YBX1, AKAP8, TUBA4A, DOP1A, RBM22, EIF3H, SNRPE, ASF1A, WDR82, ARF1, ATP5F1A, WDR77, GATAD2B, H1-5, MOV10, CPSF1, ANXA2, HSPH1, PFKP, PPP1CB, PABPC1, RPL19, RAN, BLMH, GDI2, HNRNPM, HADHA, MRPL28, ACTA2, RPS28, IQCN, CES1, EIF2S2, MRPL27, KPLCE, RPL36, S100A6, ST13, MCM6, PCBP2, FAM120A, RPL24, TRIM28, SLC25A6, CCT2, LDHB, RPS3, TOP1, MYL6, MRPL43, RPL14, SLC25A4, PSMC2, SRSF3, EEF1A1, EIF3I, TCP1, SF3B3, RPL36A, ALDH3A2, SLC25A5, MRPL4, RPL8, SF3B1, ELOC, COPA, TSR1, GRWD1, RPL6, DNAJA2, SRSF2, LARP4B, ALDOA, ERLIN1, MRPL41, POP1, DBT, YWHAQ, RPS24, PRPF3, RPLP0, NPM1, DARS1, LYZ, RBBP4, RPS7, RUVBL2, SKIC8, NUDT21, RARS1, PA2G4, ATP2A2, MRPS30, MAGEB2, CCT4, FASN, MRPL14, MRPL42, SYNCRIP, DKC1, DHX15, RPS18, LMNA, DDX3Y, ABHD17A, HSPA8, PTGES2, SERBP1, RPL28, TJP2, RPS19, AHNAK, TIMM13, TAB1, RTRAF, PAGE1, RACK1, TOMM70, RSL1D1, TUBAL3, FXR2, IQGAP1, HNRNPF, SND1, ELAVL1, SRRT, WARS1, COIL, IMPDH2, FLYWCH2, SRP72, RAB34, RPS16, DDX6, AIFM1, ICAM1, SDF2L1, MAT2A, MRPL24, RBBP7, AP4S1, NME1, HSPA1A, ACTL6A, PPM1B, PFN1, HSPA2, CEP112, MRPL9, EEF1D, DNAJB4, IGF2BP3, LDHA, TRIM25, RPL30, SRSF4, GNG12, EIF4E, HDAC1, GDA, ABCF2, HNRNPUL1, ZC3HAV1, RPS8, WASF2, PLEC, U2AF2, MRE11, SKP1, RPL10, XRCC5, MRPL32, MRPL47, RPL10A, ELP2, GLIS3, ENO1, KPNA2, FLNA, CBX1, MRPS28, EEF1G, MRPL15, HNRNPR, MRPL3, MRPL20, CCT8, RFC3, TSLIG3B, ILF3, DIMT1, EIF5B, PABPN1, RPL7, PRMT1, UPF3B, SPTAN1, PRRC2A, RDH13, ATP2A1, PABPC4, PSMB5, RPL37A, ATP1A1, MRPL54, CLNS1A, ISCA1, PURA, NCBP3, H1-2, MYO1C, TFRC, LMO7, PRMT5, NONO, SEC22B, EXOSC2, PRPF8, SSBP1, KHSRP, SLC25A3, RIOK1, AP4B1, ATXN2L, MRPS26, EEF2, ATP5F1B, MRPL38, KPNA6, CTSZ, STRAP, CAPRIN1, HNRNPU, MRPS21, MRPS9, RCN1, RBM39, SEC16A, PRRC2C, GAPDH, YBX3, H1-10, TMPO, U2AF1, DDRGK1, EIF3A, EIF4G2, TUBB4A, HNRNPA0, HSPA4, EIF4A2, RPL3, SNW1, CHCHD1, TUFM, SAR1A, SRSF1, RPS5, EIF6, PRPF31, TFAM, RBM25, YWHAE, LRRC59, LMNB1, CPSF6, PURB, DDX17, RUVBL1, IGF2BP1, TIMM50, ILF2, DNAJB1, USP10, GNL3, SRP68, MRPS7, MCM5, CKAP4, HSPA4L, CFAP20, CCAR2, PPM1G, MRPL39, GTF2I, TEPSIN, RPL31, DDX21, LRPPRC, PRKDC, PHGDH, NAP1L1, MCM7, EIF3M, SLC7A5, ESYT2, POLR2A, PFKL, PHB1, RPS11, NELFE, EIF2S3B, SNRNP200, TBR1, CLTC, NCBP1, CYFIP1, HP, EMD, TUBB3, PSMC6, BYSL, PRSS56, RIOK2, HNRNPA1L2, MYL6B, HNRNPA1, TJP1, RPSA, DCAF7, NUCLEOLIN, SF3A1, SRSF7, PRPH, POLDIP3, SLC3A2, FAU, FARSA, SERPINB6, PRDX6, PPIA, CHLSN, H1-1, XRCC6, HNRNPH3, RPL9, NSUN2, RBM33, RPN1, YWHAZ, EPRS1, MISP, SNRPD3, HSPA5, HNRNPH1, RPS23, G3BP2, MRPS31, PHB2, SHPRH, YME1L1, MRPL16, RPL18A, CHERP, SSR1, EIF3E, RPL18, EIF3K, ACTB, NLE1, TUBB1, AP4M1, DNAJC9, ZNF140, EIF3L, HSP90AB1, EIF3D, H4C1, TUBA1A, TXN, RPL13A, RPS2, CCT6A, SLC16A3, DRG1, PRDX4, HSP90B1, TRIM11, PC, RPS25, PSD4, TIMM44, RPL27, MCCC1, DDB1, RTCB, CPSF7, TPM1, TRMT112, MRPL2, TSLIG3A, HSPA9, RPLP1, NOD2, DDX1, RPL15, SF3B2, CMBL, RPS9, MRPS22, MRPL11, ARF4, PFN2, RPS27L, SSB, KARS1, CAT, CANX, RPLP2, EIF4A1, PRDX2, PCCB, LRRFIP1, HACD3, PRPF4, TUBB6, SMARCB1, SETSIP, PCNA, GEMIN5, MRPL44, MRPL17, MATR3, RBM17, MAP4, DHX9, SDHA, SRM, RPL35A, PCMT1, HNRNPC, RPL21, EIF3F, TPR, MRPL37, RAD50, SEMG1, YWHAB, H2BC3, TCOF1, MBD3, EIF3B, SNRPB, RPL29, UBAP2L, MTA2, ATP5PO, MRPL19, RPL17, MRPS23, SMC2, TUBB2A, CDT1, HNRNPK, DLD, MRPS18A, CYCS, RPL4, SRSF6, INF2, LUC7L2, HEXIM1, C1QBP, RAB1A, CCT7, BCAP31, DNAJA1, EIF4G1, PSMD1, H2AC1, CDC42, WDR5, SRRM2, RPL35, TXNDC5, DHX30, CALM1, LSM12, ABCF1, RBMX, TRMT1, ELOB, H2AC4, HPF1, HNRNPD, RPL7A, TUBB4B, PRPF19, RPS15A, CAP2, CAVIN1, EIF3C, MAP7, TNPO1, MRPL40, TRA2B, HNRNPCL3, DDX5, PWP1, HSPB1, CCT3, RPS3A, MRPS27, NUFIP2, TBL1XR1, HNRNPA2B1, ACSL3, MRPL58, GATAD2A, ZC3H18, CUL4A, PCCA, UPF1, PSMD3, SPTBN1, CP, MRPS18B, RPL5, PAF1, MRPL13, TRIP13, YWHAG, RAE1, RPS13, NCKAP1, ARL6IP4, NQO2, P4HB, RPS6, LARP1, ANKRD49, EEF1B2, MRPL1, TUBB, MRPS25, G3BP1, TWF1, VIM, BUB3, RPS14, KPNB1, LUC7L, RPL26L1, DDX3X, EIF3G, SSR4, PFKM, SMC4, CPT1A, RPL23, GPATCH4, MRPL12, DAZAP1, RPL27A, BASP1, PARP1, MRPL22, PUF60, THRAP3, TMPRSS6, PSMD2, SORBS2, RRP12, RPS17, AHCY, INA, NXN, DDX46, SLC1A5, LARP4, DNAJB11, LGALS3BP, PTCD1, ZRANB2, MSI2, CDC73, MRPL49, MRPL46, EWSR1, HNRNPDL, GTF2F1, SCNM1, RPL11, ATP5F1C, HSP90AA1, HSPD1, DHX29, PIP, PPIH, G6PD, CBX3, EIF4A3, ERC1, SFPQ, MRPL23, FUS, MRPL55, PAIP1, CPS1, EPPK1, CDSN, DES, ABI1, HSPA1L, DDX23

Column: mbc-31-963-s002.xlsx-Sheet1-Unnamed_4
Caption: Click here for additional data file
Genes (652): H1-5, AKAP8, TRMT1, MRPL47, HSP90AA1, HP, KARS1, SRSF6, RPL30, PPM1B, MRPS23, SFPQ, SNRPD2, MRPL23, RPL35A, PURA, EWSR1, ARL6IP4, BLMH, PCBP2, HNRNPDL, NUFIP2, PHGDH, DDB1, RFC3, TXN, C1QBP, HSPD1, MRPL28, TUBB6, MRPS9, PRRC2A, MRPS7, SLC1A5, MYL6B, LDHA, TUBA1B, MRPL16, RPL7A, EIF3G, PFN2, RSL1D1, GTF2F1, RPL11, TPR, AHNAK, SF3B1, RTCB, HNRNPCL3, FAU, POLR2A, RPL15, RPS25, SF3B3, GADD45GIP1, PCCA, RPL5, LARP4, PPM1G, U2AF1, MRPL43, PPIL3, H2AC4, RPS19, DHX15, SKIC8, SLC3A2, PPIH, DNAJB11, H2AC1, FHL2, LDHB, PRSS56, TFAM, CNOT2, HNRNPA0, TAGLN2, ELAVL1, MRPL17, TUBA4A, PABPC4L, NUDT21, PURB, HOOK1, PABPN1, HSPH1, ERLIN1, PRPF31, DSTN, RPL21, MRPL40, MRPL11, RPL18A, ST13, MRPS26, CAVIN1, CKAP4, BASP1, SF3B4, PFKP, DHX9, PPP1CB, RUVBL2, NCBP1, MRPL1, MRPS27, HNRNPU, RPL6, HNRNPA1, ACTL6A, ACSL3, ILF3, RCN1, FXR2, IGF2BP1, TCOF1, MRPL55, PWP1, RBM25, RPS28, PRMT1, RBM39, HEXIM1, MYL6, DDX6, CHCHD1, MRPL46, CPSF7, ALDH3A2, SKP1, RPS2, DDX5, HAT1, CP, ACACA, RPS5, ICAM1, HSPA4L, LMO7, ABCF1, MISP, YBX1, UPF1, RBBP4, SRP72, GDI2, TSR1, RPL10, MRPL22, KLC2, MRPL38, CDT1, CMBL, SPTAN1, EIF3I, HSPA9, CCAR2, RPL7, SRRT, RACK1, MRPL58, MRPL14, PTGES2, MRPL41, PSMD2, PSMD1, PRMT5, G3BP2, RPN1, SNRPD1, TOMM70, RPL3, HSPA2, HACD3, MRPS25, SSR4, H1-10, EIF4A3, RPS27L, SHPRH, RPLP1, DDX17, KPLCE, MRPL49, DNAJC9, CDC42, PCCB, RDH13, INF2, GAPDH, ENO1, NCKAP1, LMNA, LUC7L, DHX30, RPS3A, H2BC3, MRPL20, MRPL42, RPS23, RPS16, ATP1A1, H1-2, CCT2, SRRM2, GNL3, RPS7, RUVBL1, PFKM, CCT3, ARF4, MRPL13, MRPL12, LMNB1, MRPS18A, CHERP, TMPRSS6, YME1L1, ZC3HAV1, HNRNPH3, RPS4X, PFKL, MCM6, YWHAQ, RPL17, RPL23A, BUB3, GRWD1, PABPC4, KIF5A, TSLIG3B, SNRPD3, HSPA1L, SNRPB, MRPS31, AP4M1, HSP90B1, RPL18, EEF1A1, ATP5F1C, DDX3X, PCNA, ISCA1, PRDX1, DDX3Y, HNRNPA2B1, RPL35, RPS3, SLC25A5, CYFIP1, HSPA1A, RPS9, EIF3L, RPS26, MCCC2, EIF4A1, LARP4B, RPS11, DRG1, DNAJA2, EMD, EIF3A, CCT8, GLIS3, MOV10, PRDX2, ELOB, ZRANB2, DIMT1, EIF6, PCMT1, AP4S1, HPF1, SCNM1, FLNA, CBX1, TIMM50, TPM1, NAP1L1, RBM27, WDR82, SERPINB6, MRPL15, PIP, RBM4B, TIMM44, FASN, PAGE1, CANX, ASS1, YWHAG, TRMT112, HNRNPK, SEMG1, CPSF1, EEF2, MSI2, HNRNPH1, CBX3, AHCY, ELOC, YBX3, RPL13A, ATP5F1A, CCT7, MRPS18B, TBL1XR1, RPL28, AIFM1, COIL, ERC1, RPL10A, MRPS30, ESYT2, FAM120A, TRIM25, MRPL32, TJP1, NME1, CYCS, SND1, PPM1A, EEF1D, ZC3H18, RPL13, TJP2, RPL29, KIF5B, SRSF3, NACA, NSUN2, S100A6, TMPO, CEP112, SNRPE, RPL38, H1-1, HADHA, PHB1, EIF3H, USP10, CDSN, EIF3E, NCBP3, FLYWCH2, EEF1G, PA2G4, CAPZA1, MYO1C, EIF4G2, GPATCH4, ABHD17A, TEPSIN, WDR5, TXNDC5, MAP7, RPL34, TAB1, CTSZ, ANXA2, VCP, HSPA8, SF3B2, SRSF5, HSPB1, PABPC1, SMC2, FARSA, RPL22, DBT, EIF4G1, CAT, ATP5F1B, RBMX, XRCC6, ZNF140, MRPL37, RBBP7, GEMIN5, MAP4, PSMC6, XRCC5, SYNCRIP, PRPF3, RPLP0, TUBB4B, DOP1A, PLEC, TNPO1, CHLSN, PRRC2C, MCM5, SSB, PSMD3, G3BP1, EIF3F, PFN1, HNRNPM, RBM22, EIF5B, TUFM, VIM, COPA, DNAJA1, RPL31, P4HB, RPL37A, SRPRB, RAE1, TUBB3, TRIM11, MT-CO2, NELFE, PC, AP4B1, SMC4, RPL36, SNW1, RPS24, EIF2S2, CLNS1A, PRDX6, NPM1, MATR3, HNRNPA1L2, NUCLEOLIN, HNRNPC, CDC73, RPL24, EIF4E, EIF2S3B, MTA2, DDX23, ILF2, TUBB4A, RAN, RPS15A, PRKDC, RNPS1, TUBB2A, MRPL44, GTF2I, WDR77, LUC7L2, RAD50, PRPH, TFRC, RPL19, STRAP, CAPRIN1, DDX1, SRSF4, THRAP3, MRPL24, RPS6, DAZAP1, EIF3B, DHX29, ABI1, HNRNPF, RTRAF, RRP12, DDX21, U2AF2, LRRFIP1, IGF2BP3, HSPA5, CPT1A, TCP1, KPNB1, MRPL54, TSLIG3A, CUL4A, GATAD2A, UBA52, SLC25A3, SSR1, SSBP1, RARS1, SLC16A3, ALYREF, RPL23, ELP2, POP1, MCCC1, TBR1, RPL26L1, LGALS3BP, PSD4, KPNA2, EIF3D, DNAJB4, ARF1, TRIP13, TRA2B, YWHAZ, SLC25A6, TRIM28, CPSF6, DNAJB1, SRM, CLTC, DES, PPIA, H4C1, TOP1, WASF2, EIF4H, KHSRP, ABCF2, ASF1A, SRSF1, INA, PTCD1, RPL14, RPL27A, ATP2A1, AP4E1, SLC7A5, CALM1, RPS13, ANKRD49, MRE11, LYZ, SERBP1, ATXN2L, ACTA2, HDAC1, NXN, PRSS3, RPS8, EIF3K, PRDX4, MRPL39, PARP1, PSMC2, RIOK2, GNG12, MRPS21, BCAP31, FUS, SPTBN1, RPS17, CES1, WARS1, LARP1, EEF1B2, PHB2, RPL27, MRPL4, MBD3, PRPF4, LRPPRC, RPSA, CPS1, RAB34, EIF4A2, PAF1, DDRGK1, SDF2L1, DLD, NQO2, EPPK1, RAB1A, HSPA4, NOD2, EXOSC2, LSM12, CALU, DKC1, RPL4, ALDOA, HNRNPUL1, CCT6A, MRPS22, TIMM13, KPNA6, UBAP2L, SMARCB1, MRPL3, SEPTIN2, CFAP20, IMPDH2, RPS14, RPL36A, MRPL9, YWHAB, PAIP1, DCAF7, ACTB, DDX46, TWF1, PRPF19, IQCN, RPL9, MRPL19, MRPL2, MCM7, CCT4, YWHAE, GATAD2B, MRPS28, TUBA1A, RBM17, SEC22B, TUBB1, RPS18, NONO, RPL8, DARS1, CIRBP, HSP90AB1, UPF3B, SF3A1, SNRNP200, SRSF7, SLC25A4, EIF3C, PUF60, IQGAP1, SRP68, MRPL27, RPLP2, MAT2A, EPRS1, HNRNPD, CAP1, PKM, SEC16A, BYSL, HNRNPR, NLE1, SAR1A, RIOK1, EIF3M, PSMB5, POLDIP3, GDA, G6PD, SRSF2, TUBAL3, RBM33, MAGEB2, SORBS2, SDHA, CAP2, SETSIP, LRRC59, PRPF8, ATP5PO, TUBB, ATP2A2

Column: mbc-31-963-s002.xlsx-Sheet1-Unnamed_6
Caption: Click here for additional data file
Genes (646): RTRAF, RPLP0, CLNS1A, TRIM25, EIF5B, RPL17-C18orf32, CP, PRDX1, ACTA2, MRPL41, UBAP2L, RPS25, MRPL11, MRPL55, MYL6, NOD2, HSPA4L, SNRPD2, TOP1, TXNDC5, RPL23A, MRPL28, SNRPB, SSB, WDR82, RPL13A, KPNA2, NXN, RPL10, CEP112, CAP1, MRPL9, MRPL14, HSPA2, DNAJA1, SKIC8, DDX46, H2AC8, GPATCH4, SLC25A4, MRPL16, DHX15, RPL35A, EIF4A1, RSL1D1, CHLSN, HAT1, SMC2, MBD3, TRIM28, SNW1, RNPS1, TCP1, ELP2, RPS13, PPIL3, EIF3C, SNRPD3, TUBB6, CBX1, RPS28, P4HB, RPL8, EIF4G2, EEF1D, SFPQ, SLC7A5, RPL21, RBBP4, DDB1, DNAJC9, YWHAB, SRSF4, SORBS2, CES1, CDC42, SRM, AP4M1, DDX21, CLTC, LMO7, MRPS26, PFKL, RPS16, KIF5B, MYL6B, DNAJB1, DAZAP1, HNRNPK, PRDX4, TUBB4A, CHCHD1, LYZ, ISCA1, PFKP, NPM1, MRPL3, RPL27A, PPM1B, BUB3, MCCC1, DCAF7, SMARCB1, YME1L1, SRRT, RPS24, PRPF8, H2BC3, GADD45GIP1, LGALS3BP, TRMT1, SAR1A, NLE1, HDAC1, CTSZ, NAP1L1, SF3A1, CCAR2, MRPS18B, WDR5, TSLIG3A, ATP1A4, PC, RPS2, LARP4, RTCB, TUBB, RBM25, PSMD3, HNRNPR, SNRNP200, GAPDH, SSR1, DDX1, GTF2F1, POP1, YWHAZ, MTA2, RPL26L1, MRPL17, PPIA, RPL31, HNRNPC, RPS19, SMC4, PRRC2A, RPL4, MRPL47, SERPINB6, RPL18A, TUBB2A, LDHB, SF3B2, SLC25A3, IMPDH2, CKAP4, EPPK1, MRPL27, RBM4B, H1-1, MCM5, ERLIN1, RPSA, NCKAP1, H1-2, YWHAQ, SLC25A5, ARF1, RPS18, AP4S1, TIMM13, MRPL24, CBX3, PWP1, GATAD2A, HNRNPA2B1, KARS1, PABPC4L, HNRNPA0, TUBB4B, PSMC2, WDR77, PABPN1, HNRNPM, GRWD1, DDX5, RPS27L, WARS1, LMNA, IQGAP1, TPM3, EIF3A, ELOC, LARP1, TRA2B, TRMT112, PRMT5, TAGLN2, RPS8, LARP4B, HOOK1, CAP2, RIOK2, DSTN, ZNF140, TSLIG3B, NQO2, UPF3B, RPS14, RUVBL2, RPL5, HSPA5, SRSF3, MRPL37, DHX30, USP10, PTCD1, INF2, MRPL2, SRPRB, PA2G4, LRRC59, RPL19, NSUN2, BCAP31, PHB2, DDX3X, H1-10, RAN, MYO1C, RBM39, AHCY, PSMD2, VCP, TMPO, AKAP8, ACTB, PABPC4, ASF1A, ATXN2L, FUS, SEC16A, HADHA, PPM1G, MRPS30, LRRFIP1, SCNM1, CYCS, DES, ICAM1, SEMG1, RPL36A, TUBA1B, DHX29, MRPL39, HNRNPD, MRPL32, XRCC5, DARS1, ATP5F1B, CCT2, KLC2, CALM3, HSPA1L, RPS26, MRE11, EIF6, PRDX2, MCM7, C1QBP, SRP68, DKC1, SPTBN1, G3BP2, DNAJA2, CIRBP, CCT4, GEMIN5, HACD3, NUFIP2, ZC3H18, SRSF6, RPL34, DDX17, ASS1, DBT, FLYWCH2, H1-5, ALDH3A2, CAPRIN1, EIF3K, RPL10A, TUBB1, FXR2, PRDX6, ILF3, MRPL44, RDH13, RBM22, HNRNPH3, FLNA, RPS11, AP4B1, EEF2, EWSR1, RPL36, ACACA, HSPD1, SHPRH, RPL7, PAGE1, RPL37A, CAVIN1, SRSF1, MRPL54, PPIH, HSP90AB1, ABHD17A, RPS3, HNRNPF, TJP2, ATP5PO, NUCLEOLIN, CALU, HSPA9, RPLP1, CPT1A, SF3B4, RFC3, EPRS1, SYNCRIP, SRP72, MRPS21, ARF4, NCBP3, CAT, RUVBL1, RBBP7, MCM6, ALDOA, ACTL6A, TRIP13, MISP, MRPL23, CHERP, RAE1, TBL1XR1, POLDIP3, TBR1, PRSS3, ZRANB2, COPA, PUF60, GNL3, GDA, RBM17, DDX3Y, BYSL, TAB1, MRPL15, CDT1, PTGES2, PSMB5, RRP12, DDRGK1, CPS1, CDC73, ANKRD49, NACA, SLC25A6, AIFM1, POLR2A, RPL14, CAPZA1, RIOK1, RPS17, PCNA, S100A6, STRAP, YWHAG, MRPL19, PAIP1, ZC3HAV1, EIF3H, MRPL46, PHB1, RPS15A, SRSF5, HNRNPUL1, PRPF19, LSM12, BASP1, HSPA8, TFAM, ABCF1, RPL11, KHSRP, RPL38, FAM120A, DLD, CUL4A, DDX23, MRPL12, SRSF2, COIL, CCT7, HSPB1, RAB1A, CMBL, SPTAN1, PCBP2, HNRNPA1, THRAP3, ATP2A2, SRSF7, TUBA1A, FMC1-LUC7L2, TUFM, YBX3, EIF4H, GATAD2B, HEXIM1, RPS5, ABCF2, DDX6, PSMD1, MRPL58, MRPS9, CYFIP1, PCCB, RAD50, SNRPE, TXN, TOMM70, TPR, CCT3, PRPF31, SDF2L1, SND1, EEF1B2, IQCN, EIF2S2, SRRM2, RPS7, RPS6, SF3B3, CANX, RPL7A, SSBP1, HSP90B1, ILF2, PHGDH, U2AF1, MAP7, LMNB1, PRKDC, PPP1CB, EIF3E, ST13, PCCA, GLIS3, MRPL4, SLC16A3, PFN2, KIF5A, SKP1, RBM33, RACK1, RPS3A, SF3B1, IGF2BP3, AHNAK, MT-CO2, INA, RPS9, MRPL20, EIF3G, TUBA4A, HSPA4, RPL3, MRPL40, CNOT2, TNPO1, MRPL49, LDHA, RPL35, EXOSC2, G6PD, UBA52, PSD4, GTF2I, SSR4, PIP, EIF3D, TIMM50, PRMT1, PCMT1, NELFE, WASF2, EIF3I, ATP5F1A, U2AF2, MRPS23, PFN1, RPLP2, MRPS27, MRPL42, ELOB, EIF3B, HNRNPA1L2, RBM27, MRPL38, TCOF1, CCT8, ACSL3, PRRC2C, MATR3, RPL15, MSI2, CPSF6, H4C16, ATP5F1C, RPL6, PPM1A, NCBP1, PARP1, FARSA, VIM, DIMT1, SDHA, DNAJB11, TUBAL3, ABI1, HNRNPH1, HNRNPU, GDI2, DHX9, SLC3A2, RPL22, PLEC, NONO, SEPTIN2, AP4E1, RPN1, YBX1, EEF1G, DRG1, PRSS56, RBMX, MRPS31, EIF3L, PAF1, EIF4A2, MRPL1, UPF1, EIF3M, ESYT2, IGF2BP1, MRPL22, BLMH, PRPF4, NUDT21, MRPL43, RPS4X, FAU, TEPSIN, RPL18, ELAVL1, RPL24, RCN1, EIF3F, KPNA6, RPL13, TSR1, TPM1, CPSF7, MRPS7, KPNB1, PRPF3, RARS1, HPF1, ENO1, RPL27, TWF1, RAB34, PRPH, XRCC6, SNRPD1, CCT6A, CPSF1, EIF4E, CDSN, DNAJB4, HSP90AA1, NME1, MRPL13, TRIM11, RPL29, PSMC6, H2AC1, LRPPRC, MRPS25, PABPC1, EMD, MRPS18A, HNRNPDL, ATP2A1, MOV10, ARL6IP4, MRPS22, RPL28, SERBP1, TMPRSS6, GNG12, FHL2, PURB, PURA, RPL9, TFRC, MAGEB2, PFKM, G3BP1, FASN, SLC1A5, TJP1, KPLCE, ANXA2, TIMM44, HSPH1, HSPA1B, MAP4, EEF1A1, MRPS28, MAT2A, YWHAE, PKM, MCCC2, RPL23, ERC1, DOP1A, EIF4A3, LUC7L, RPL30, EIF4G1, RPS23, ALYREF
